Paper: PMC10067391
Gene lists read by software from the paper's tables and supplementary files (Rummagene). Names were converted to human gene symbols, whatever the organism studied; row order is not kept.

Column: CAS-114-1541-s004.xlsx-Sheet1-Table_S3_Expression_level_of_genes_involved_in_the_epithelial_mesenchymal_transition_gene_set
Caption: related to migration and EMT, THBS1 was one of the most significantly affected (Table **S3**)  Table S3  Click here for additional data file
Genes (26): COL12A1 EMP3 FSTL1 GJA1 GLIPR1 INHBA ITGA5 ITGB5 JUN LAMA3 LAMC1 LAMC2 LOXL2 MATN3 NT5E PLAUR PTHLH PVR RHOB SERPINE1 TGM2 THBS1 TNFAIP3 TNFRSF12A VCAN VIM

Column: CAS-114-1541-s003.xlsx-Up-regulation-Gene_name
Caption: volcano plot shows 2521 upregulated and 1758 downregulated genes under LLA (Figure 5A; Table **S2**)  Table S2  Click here for additional data file
Genes (2456): AAGAB AAR2 AATF ABCB10 ABCC1 ABCC3 ABCC4 ABCE1 ABCF1 ABCF2 ABCG2 ABHD2 ABHD5 ABL2 ABLIM3 ABR ABT1 ACAA2 ACADVL ACD ACER3 ACIN1 ACOT7 ACOT9 ACOXL ACP7 ACTA1 ACTB ACTC1 ACTL6A ACTN1 ACTN4 ACTR1A ACTR3 ACTR5 ADAM28 ADAM8 ADAM9 ADAMTS12 ADAT1 ADAT2 ADCY3 ADCY7 ADCY9 ADGRE5 ADGRG5 ADGRL1 ADORA2B ADPGK ADRB2 ADRM1 ADSS2 AEBP2 AEN AFAP1L1 AFDN AFG2A AFG2B AGO2 AGPAT1 AGPAT5 AGRN AHCTF1 AHRR AHSA1 AIDA AIRIM AKAP12 AKAP8 AKIRIN1 AKIRIN2 AKT1 AKT3 ALDH18A1 ALDH1A3 ALDH1B1 ALG10 ALKBH5 AMD1 AMER1 AMIGO2 AMPD2 AMPD3 ANAPC7 ANGPTL4 ANKFY1 ANKLE2 ANKRD1 ANKRD13B ANKRD13C ANKRD2 ANKRD27 ANKRD33B ANKRD40 ANKRD44 ANKRD52 ANKRD54 ANKS1A ANKS6 ANO1 ANO6 ANP32A ANP32E ANTXR2 ANXA2 ANXA5 AOC2 AOC3 AOX1 AP1B1 AP1M1 AP1S3 AP3M2 APAF1 APBB2 APEX2 API5 APMAP APTX ARAP3 AREL1 ARF3 ARFRP1 ARGLU1 ARHGAP17 ARHGAP29 ARHGAP8 ARHGDIA ARHGDIB ARHGEF10 ARHGEF26 ARHGEF28 ARID3B ARL13B ARL4C ARL6 ARL6IP6 ARMC6 ARPC5 ARPC5L ARPP19 ARRDC4 ARSB ARSJ ASAP1 ASAP2 ASB13 ASB6 ASCC2 ASIC1 ASMTL ASPH ATAD3A ATAD3B ATAD5 ATE1 ATG16L1 ATG4A ATL3 ATOX1 ATP10D ATP11A ATP13A2 ATP1B1 ATP1B3 ATP6V0E1 ATR ATXN10 ATXN1L AURKB AXL AZIN1 B3GALNT1 B3GALNT2 B3GLCT B3GNT3 B3GNT5 B4GALNT1 B4GALT2 B4GALT6 BACH2 BAG2 BAHD1 BATF3 BAZ1A BCAR3 BCAS1 BCCIP BCKDK BCL10 BCL2L1 BCL2L12 BCL9L BCLAF1 BCOR BCR BEND3 BEX3 BICD1 BLMH BLTP2 BMAL2 BMP2 BMS1 BNIP3 BOK BOP1 BRD9 BRI3BP BRIX1 BRMS1L BTBD1 BTBD10 BTBD7 BTG3 BYSL BZW1 BZW2 C11orf24 C11orf68 C14orf119 C18orf54 C19orf47 C1orf116 C1orf159 C1orf174 C1orf216 C2orf69 C3orf38 C3orf52 C6orf141 C8orf58 C9orf40 CA2 CAB39 CACYBP CAD CALB2 CALD1 CALM1 CALM3 CALML4 CALU CAMKK2 CAP1 CAPG CAPN15 CAPN2 CAPN8 CAPRIN2 CARD10 CARD11 CARM1 CARS2 CAV2 CAVIN1 CBFB CBL CBLC CBX1 CBX6 CC2D1A CC2D1B CCAR2 CCDC117 CCDC127 CCDC137 CCDC68 CCDC85C CCDC86 CCDC88A CCDC9B CCM2 CCN1 CCN2 CCND1 CCND2 CCND3 CCNE1 CCNF CCNJ CCT2 CCT3 CCT5 CCT6A CD151 CD24 CD274 CD276 CD302 CD44 CD59 CD68 CD83 CD9 CDA CDC123 CDC25A CDC37 CDC42 CDC42EP2 CDC45 CDC50B CDC6 CDC73 CDCA2 CDCA3 CDCA4 CDCA5 CDCP1 CDH1 CDK14 CDK16 CDK2 CDK2AP1 CDK5R1 CDK5RAP1 CDKL1 CDR2 CDS2 CDV3 CEBPZ CELF1 CEMIP2 CENPA CENPK CENPL CENPN CENPO CENPT CENPV CEP128 CEP170B CEP85 CERS2 CFAP20 CFAP45 CFL1 CFL2 CGAS CGNL1 CHAC2 CHAF1A CHAMP1 CHCHD7 CHD1 CHD3 CHD7 CHDH CHEK1 CHERP CHID1 CHMP1A CHMP7 CHORDC1 CHPF2 CHPT1 CHST7 CHSY1 CHTF18 CHUK CIAPIN1 CKAP4 CKM CLCF1 CLDN11 CLDN6 CLEC16A CLMB CLMN CLMP CLN8 CLP1 CLSPN CLTB CLUH CMAS CMC2 CMIP CMTM3 CMTM4 CMTR2 CNBP CNN3 CNOT11 CNOT9 CNST CNTROB COA7 COASY COBL COL12A1 COL17A1 COL18A1 COL7A1 COLGALT1 COMMD2 COPS3 CORO7 COTL1 COX16 CPA4 CPAP CPED1 CPOX CPSF2 CPSF6 CPSF7 CPT1A CRABP2 CRCP CREB5 CREBZF CRIM1 CRK CRLF3 CRTC3 CRY1 CRYZ CSNK1D CSNK1E CSNK1G2 CSPG5 CSRP2 CST4 CST6 CSTF1 CSTF2 CTC1 CTCF CTDP1 CTNNAL1 CTNNBL1 CTNS CTPS1 CTR9 CTSB CTSC CTSZ CTTN CTU2 CTXN1 CUL3 CUL4A CUTC CXCL5 CXorf38 CYB5A CYB5R1 CYFIP1 CYP24A1 CYP26B1 CYP27C1 DAGLA DAP DAXX DAZAP1 DBF4 DBNL DBR1 DCAF15 DCAF8 DCBLD1 DCBLD2 DCLRE1B DCTN5 DCTPP1 DCUN1D4 DDA1 DDAH1 DDHD1 DDHD2 DDIAS DDX1 DDX10 DDX11 DDX18 DDX19A DDX20 DDX21 DDX23 DDX24 DDX31 DDX39A DDX41 DDX46 DDX47 DDX5 DDX51 DDX52 DDX55 DDX56 DEF8 DEGS1 DENND3 DENND4B DENND5B DEPDC7 DERA DESI1 DFFA DGAT2 DGCR8 DGKD DGKE DHODH DHX15 DHX16 DHX33 DHX34 DHX36 DHX37 DHX38 DHX57 DIAPH1 DIAPH3 DICER1 DIDO1 DIPK1A DIPK2A DKC1 DLC1 DLG4 DLST DMBT1 DMD DMKN DNAAF3 DNAAF5 DNAH5 DNAJA1 DNAJA2 DNAJB1 DNAJB6 DNAJC11 DNAJC5 DNAJC9 DND1 DNM1L DNMBP DNMT1 DNTTIP2 DOCK5 DOCK6 DOK3 DOT1L DPF3 DPH2 DPH3 DPM2 DPP8 DPP9 DPPA2 DRG2 DSCC1 DSE DTL DUS2 DUSP1 DUSP14 DUSP4 DUSP5 DUSP6 DUSP7 DUT DVL1 DYNC1I2 DYNC1LI2 DYNC2I2 DYNLL1 DYNLL2 DYRK2 DYSF E2F1 E2F3 E2F4 E2F8 ECE1 ECE2 ECT2 EDC3 EDC4 EDEM3 EDNRB EED EEF2K EEF2KMT EFNB1 EFNB2 EFTUD2 EHBP1 EHD1 EHD2 EHD4 EHMT1 EI24 EIF1AD EIF1AX EIF2AK4 EIF2B1 EIF2B3 EIF2B5 EIF2S1 EIF3B EIF3J EIF4A3 EIF4E EIF4E2 EIF4G1 EIF4G2 EIF5A EIF5A2 EIF5B ELAC2 ELAVL1 ELFN2 ELK3 ELOA ELOVL1 EMC1 EMC8 EMP1 EMP2 EMP3 ENC1 ENOX1 ENPP1 ENTPD1 ENTR1 ENTREP3 EOGT EPB41L2 EPDR1 EPHA2 EPN2 EPS15 ERAL1 ERC1 ERCC2 ERCC6L EREG ERGIC1 ERGIC2 ERI1 ERRFI1 ESRP2 ETF1 ETNK1 ETS1 ETV1 ETV4 EVA1A EVA1C EWSR1 EXO1 EXOC2 EXOSC2 EXOSC3 EXOSC9 EXT2 EXTL3 EZR F2RL1 F3 FABP5 FADD FAF1 FAF2 FAM107B FAM114A1 FAM131A FAM133A FAM133B FAM135A FAM156A FAM171A1 FAM199X FAM20B FAM217B FAM222B FAM234B FAM32A FAM81A FAN1 FANCA FANCB FANCG FAR1 FAR2 FARP2 FARSB FAS FASTKD2 FASTKD3 FASTKD4 FAXC FBXL18 FBXO2 FBXO21 FBXO28 FBXO30 FBXO31 FBXO41 FBXO45 FBXO5 FBXW2 FDXACB1 FEN1 FEZ2 FGD6 FGF11 FGF5 FGFBP1 FGFR1OP2 FGFRL1 FHDC1 FHIP2B FHL1 FHOD1 FIP1L1 FJX1 FKBP4 FKBP5 FKRP FLAD1 FLII FLNA FLNB FLVCR1 FMNL3 FNBP1 FOSL1 FOXK2 FOXL1 FRMD6 FSCN1 FST FSTL1 FTSJ1 FTSJ3 FUBP1 FUBP3 FUS FUT4 FUT8 FXR2 FYTTD1 G0S2 G3BP1 G3BP2 GABBR2 GABPB1 GALNT14 GALNT2 GALNT3 GALNT5 GALNT6 GAN GAPVD1 GAR1 GART GAS6 GATA3 GATAD2A GATD1 GCFC2 GEM GEMIN4 GEMIN5 GEMIN7 GFM1 GFM2 GFOD1 GGA1 GGA2 GGCX GINS1 GINS2 GINS3 GINS4 GJA1 GJB2 GJB3 GJB4 GJB5 GLA GLIPR1 GLIS3 GLOD4 GLS GLYR1 GM2A GMEB2 GMFB GMNN GMPS GNA11 GNA12 GNAL GNB1 GNL2 GNL3L GNPNAT1 GOLIM4 GOLT1B GOSR1 GOSR2 GOT2 GPAM GPAT3 GPAT4 GPATCH4 GPC4 GPR153 GPR161 GPR176 GPR180 GPR3 GPR63 GPRC5A GPRIN1 GPSM3 GPX2 GPX3 GRK5 GRPEL1 GRWD1 GSK3B GSPT1 GTF2A2 GTF2H2C GTF2H2C_2 GTF2H4 GTF3C1 GTF3C2 GTF3C4 GTPBP3 GTPBP4 GTSE1 GXYLT1 GYG1 H2AZ1 HACD1 HAPLN3 HARS1 HAS3 HASPIN HAT1 HAUS2 HAUS3 HAUS5 HAUS7 HAUS8 HBEGF HBS1L HCCS HCFC1 HCFC2 HDAC2 HDAC8 HDGF HDGFL3 HEATR1 HEATR3 HECTD3 HELLS HES2 HES7 HGH1 HGS HIC2 HIP1R HIPK2 HIRA HJURP HMGA1 HMGA2 HMGB1 HMGN3 HMGN5 HMOX2 HNRNPA0 HNRNPAB HNRNPF HNRNPR HNRNPU HOMER1 HOMER2 HOOK3 HPCAL1 HPRT1 HPS5 HRH1 HS3ST1 HSD11B2 HSD17B3 HSDL1 HSP90AA1 HSPA14 HSPA1A HSPA1B HSPA2 HSPA4 HSPA6 HSPA8 HSPE1 HSPH1 HTATSF1 HYAL2 HYCC2 HYI ICAM5 ICMT IDE IDH3A IDI2 IER5 IFFO2 IFNGR2 IFNLR1 IFT25 IGF2BP1 IGF2BP2 IGHMBP2 IL11 IL1A IL1B IL24 IL27RA IL31RA IL4R ILF2 ILF3 ILK IMP4 IMPDH1 INCENP INF2 ING5 INHBA INTS1 INTS5 IPO9 IPPK IQCC IQCJ-SCHIP1 IRS1 ISG20L2 ISOC1 IST1 ITGA2 ITGA3 ITGA5 ITGA6 ITGAE ITGAV ITGB1 ITGB1BP1 ITGB5 ITGB6 ITGBL1 ITPRIPL2 IVNS1ABP IWS1 JARID2 JAZF1 JCAD JMJD6 JMJD8 JOSD1 JPH1 JPT1 JUN KANK1 KATNAL1 KBTBD6 KBTBD8 KCNC4 KCNJ14 KCNS3 KCTD10 KCTD12 KCTD2 KCTD20 KCTD5 KDM5C KHDC4 KHDRBS3 KIAA1191 KIAA1755 KIF18B KIF1C KIF21A KIF22 KIF23 KIFBP KIFC3 KLC1 KLC2 KLF10 KLF16 KLF6 KLHDC4 KLHL18 KLHL20 KLHL21 KLHL23 KLHL36 KLHL4 KLHL42 KLHL5 KLHL8 KLK6 KNOP1 KNSTRN KPNA1 KPNA2 KPNA3 KPNA4 KPNA6 KPNB1 KRAS KREMEN1 KRI1 KRT14 KRTAP2-3 KTI12 KTN1 L3MBTL2 L3MBTL3 LAD1 LAMA3 LAMB3 LAMC1 LAMC2 LARP1 LARP4 LARP4B LATS2 LCLAT1 LDLR LDLRAD3 LEMD3 LEO1 LEPROT LEPROTL1 LETM1 LETM2 LGALS1 LHFPL6 LIF LIG3 LIMA1 LIMK2 LIN28A LIN9 LMNA LONRF3 LOXL2 LPAR1 LPCAT1 LPCAT2 LPCAT3 LPCAT4 LPXN LRFN4 LRIG3 LRP12 LRP2 LRP5 LRP8 LRR1 LRRC40 LRRC42 LRRC47 LRRC57 LRRC59 LRRC8A LRRC8C LRRFIP1 LRRN1 LRWD1 LSG1 LSM12 LTBP1 LTBR LTO1 LTV1 LUC7L LUC7L2 LUC7L3 LUZP1 LY6K LY75 LYAR LYN LYPLA2 LZTR1 MACC1 MACIR MAD2L1 MAGEA10 MAGEA12 MAGEA2 MAGEA3 MAGEA6 MAGEC2 MAGED1 MAGOH MAK16 MALL MAN1A1 MANBAL MANEAL MAP2K1 MAP2K3 MAP2K4 MAP3K14 MAP3K20 MAP3K6 MAP3K7 MAP3K7CL MAP3K9 MAP4K2 MAP4K4 MAP4K5 MAP7D1 MAPK13 MAPK1IP1L MAPKAP1 MAPKAPK2 MAPRE1 MARCHF4 MARCKSL1 MARS2 MARVELD3 MAT2A MATN3 MB21D2 MBOAT7 MCAM MCL1 MCM10 MCM3 MCMBP MDFI ME1 MEAK7 MECP2 MED15 MED21 MED22 MED25 MED4 MEGF8 MELK MELTF MEST MET METTL13 METTL16 METTL21A METTL3 MEX3D MFAP1 MFGE8 MFHAS1 MFN1 MFNG MFSD12 MGAT1 MGLL MGST1 MICAL2 MICOS10-NBL1 MIEF1 MIER2 MINK1 MINPP1 MISP MITF MIX23 MLF1 MLKL MLLT1 MLLT11 MLXIP MMACHC MMD MMGT1 MMS19 MOCS2 MOK MORC4 MORF4L1 MORF4L2 MOSMO MPDU1 MPHOSPH10 MPHOSPH6 MPP3 MPRIP MREG MRGBP MRM2 MRPL16 MRPL17 MRPL49 MRPL50 MRPS10 MRPS11 MRPS17 MRPS2 MRPS23 MRTO4 MSANTD3 MSL1 MSN MSRB3 MST1R MT1A MT2A MTA2 MTAP MTARC1 MTCH1 MTCL1 MTCL2 MTF1 MTF2 MTFP1 MTG2 MTMR1 MTMR9 MTRR MUL1 MXRA5 MYADM MYBBP1A MYBL1 MYBL2 MYC MYCBP MYEOV MYH1 MYH2 MYL3 MYO10 MYO18A MYO19 MYO1B MYO1C MYO1E MYO6 MYORG N4BP1 NAA15 NAA16 NAA25 NAA30 NAA50 NABP1 NACC1 NACC2 NAE1 NAF1 NAGS NALF1 NAPG NBL1 NCAPD3 NCAPH2 NCBP2 NCBP3 NCDN NCEH1 NCLN NCS1 NDC1 NDEL1 NDOR1 NDUFAF4 NDUFS1 NECAP1 NECTIN2 NECTIN3 NEDD1 NEDD4L NEIL2 NEK6 NELFB NELFCD NELL2 NETO2 NEURL4 NEXN NF2 NFATC2IP NFE2L3 NFIC NFKB1 NIBAN2 NIP7 NIPA1 NIPA2 NIPAL1 NIPAL3 NIPAL4 NLGN2 NLGN4X NLK NLN NLRP3 NME4 NMT1 NMT2 NOC2L NOC3L NOC4L NOCT NOL11 NOL6 NOL9 NOLC1 NOM1 NOMO1 NOMO3 NOP16 NOP2 NOP58 NOP9 NPAS2 NPLOC4 NR2C2AP NR2F1 NR2F2 NRF1 NRP1 NRP2 NSD2 NSFL1C NSMF NSUN2 NSUN6 NT5E NTMT1 NTSR1 NUCLEOLIN NUDC NUDCD1 NUDCD3 NUDT11 NUDT19 NUDT3 NUDT5 NUDT9 NUFIP1 NUFIP2 NUMBL NUP107 NUP133 NUP153 NUP188 NUP35 NUP43 NUP50 NUP62 NUP85 NUP88 NUP93 NXF2 NXF2B NXN NXPE3 OAZ2 OBI1 OCRL OGA OGDH OGFOD1 OGFRL1 OLFML3 ORC6 ORMDL3 OSBPL2 OSBPL3 OTUB2 OTUD3 OTUD4 OTUD6B OTULINL OXSR1 P2RX5 P2RY1 P2RY11 P2RY2 P3H2 P3H4 P4HA2 PA2G4 PACRGL PADI1 PAFAH1B1 PAFAH1B2 PAG1 PAK1IP1 PALM2AKAP2 PAM PANX1 PAPSS2 PAQR3 PAQR4 PAQR5 PARP1 PARP2 PASD1 PASK PAXBP1 PAXIP1 PBDC1 PCBP1 PCDH20 PCGF3 PCGF5 PCGF6 PCID2 PCMT1 PCNA PCNX3 PCNX4 PCOLCE2 PCSK5 PCSK6 PCSK7 PDAP1 PDCD11 PDCD1LG2 PDCL PDE12 PDE1A PDGFB PDHX PDLIM2 PDLIM5 PDLIM7 PDS5B PDSS1 PDXDC1 PDXP PEA15 PEAR1 PELP1 PEX26 PEX3 PEX5 PFAS PFDN1 PFKFB2 PFKFB3 PFKM PFKP PFN2 PGAM5 PGAP4 PGAP6 PGCKA1 PHAF1 PHAX PHC2 PHF12 PHF23 PHF5A PHKA1 PHLDA2 PHLDB2 PHLPP2 PHRF1 PI4K2B PI4KB PIEZO1 PIF1 PIGK PIGS PIGW PIK3CD PIK3R4 PINK1 PINX1 PIP4K2C PIP5K1A PITHD1 PITPNA PITPNB PITPNC1 PITRM1 PJA1 PKMYT1 PKP2 PLA2G4A PLAA PLAC1 PLAGL2 PLAU PLAUR PLBD2 PLCB4 PLCH2 PLCXD1 PLEC PLEK2 PLEKHA8 PLEKHG6 PLEKHO1 PLIN2 PLIN3 PLK4 PLLP PLOD3 PLPP4 PLS3 PLSCR3 PLXNA1 PLXNA2 PM20D2 PMM2 PMPCA PNN PNO1 PNP PNPT1 PODXL2 POFUT3 POGZ POLA2 POLDIP2 POLE2 POLE3 POLG POLR1B POLR1F POLR1G POLR2C POLR2D POLR2K POLR3A POLR3B POLR3G POLR3H POLR3K POLRMT POM121C PON2 POP1 POP7 PORCN POU2F1 PPAN PPARD PPAT PPHLN1 PPID PPIF PPL PPM1F PPM1G PPP1R12A PPP1R14C PPP1R18 PPP2CA PPP2CB PPP2R1B PPP2R2A PPP3R1 PPP4R1 PPP5C PPP6C PPP6R1 PPRC1 PPT1 PRADC1 PRAG1 PRCC PRCP PRDM4 PRDM8 PRDX6 PREP PRKAA2 PRKAG2 PRKX PRMT2IP PRMT5 PRMT7 PROCR PRORP PROSER2 PRP4K PRPF3 PRPF38A PRPF38B PRPF4 PRPF40A PRPS1 PRR12 PRR14 PRR7 PRRC2C PRRG1 PRSS12 PRSS23 PRSS3 PRXL2C PSEN2 PSMC1 PSMC2 PSMC3IP PSMD1 PSMD11 PSMD12 PSMD13 PSMD14 PSMD2 PSMD3 PSMD5 PSMD6 PSMD7 PSME3 PSPC1 PTGER4 PTGFRN PTGS1 PTGS2 PTHLH PTPN1 PTPN11 PTPN12 PTPN14 PTPN21 PTPRE PTPRF PUM1 PUM3 PURA PUS7 PUS7L PVR PWP1 PWP2 PXDN PXN PXYLP1 PYCR3 PYGL QDPR QKI QPRT QSOX1 QSOX2 QTRT2 RAB14 RAB1B RAB21 RAB22A RAB23 RAB27A RAB29 RAB34 RAB35 RAB3B RAB5IF RAB8A RABEP1 RABGAP1 RABGEF1 RAC3 RAD1 RAD51 RAD51AP1 RAD54L RAD54L2 RAE1 RAI14 RAN RANBP1 RANBP3 RANBP6 RANGAP1 RAP1B RAP2B RAPGEF6 RASA2 RASAL2 RASSF3 RASSF8 RAVER1 RBFA RBM12 RBM14 RBM17 RBM19 RBM25 RBM26 RBM28 RBMS1 RBMS2 RCC1 RCC1L RCE1 RCOR1 RDH13 RDX RECQL RECQL4 REEP3 RELT REN REV1 REXO1 RFC2 RFC3 RFC4 RFFL RFK RFWD3 RGCC RGS2 RHNO1 RHOB RHOBTB1 RHOF RIC1 RIC8A RIMKLB RIMS2 RIN2 RIOK1 RIOX1 RIOX2 RIPK1 RIPOR1 RITA1 RLIG1 RMDN3 RNASEH1 RNF10 RNF111 RNF126 RNF157 RNF217 RNF39 RNF4 RNF8 RNGTT RNPS1 RO60 ROR1 RPA1 RPA2 RPAP1 RPH3AL RPIA RPL7L1 RPRD1B RPS6KA1 RPS6KA3 RPS6KA4 RPS6KC1 RPS6KL1 RPUSD2 RRBP1 RREB1 RRN3 RRP1 RRP12 RRP15 RRP1B RRP36 RRP7A RRP8 RRS1 RSKR RSL1D1 RSRC1 RSRC2 RTCB RTEL1 RTKN RTL10 RTL8B RTN4IP1 RUBCN RUFY3 RUNDC1 RUSC1 RUSC2 RUVBL1 S100A10 S100A11 S100A16 S100A2 S100A4 SACK1A SACK1D SACK1H SACS SAE1 SAFB SAFB2 SALL2 SAMD4A SAP30BP SAR1A SAR1B SART3 SATB2 SAV1 SBDS SBF1 SCAF1 SCAMP4 SCFD2 SCML1 SCML2 SCO1 SCRN1 SDAD1 SDC1 SDC2 SDC4 SDE2 SDF2 SEC14L1 SEC14L2 SEC23IP SEC24A SEH1L SELENOP SELENOT SELENOW SEMA4F SEMA6B SEMA7A SENP2 SENP3 SENP5 SENP6 SEPHS1 SERBP1 SERINC2 SERPINA1 SERPINB2 SERPINB5 SERPINB9 SERPINE1 SERTAD4 SESTD1 SETBP1 SETD1A SETD3 SF1 SF3A3 SF3B2 SF3B4 SFN SFPQ SFXN1 SGMS2 SGPP1 SGTA SH2D2A SH2D3A SH2D4A SH2D5 SH3BGRL2 SH3GL1 SH3KBP1 SH3PXD2A SH3RF1 SH3TC2 SHCBP1 SHLD2 SHQ1 SIGMAR1 SINHCAF SIPA1L1 SIRAL1 SIX2 SKIC2 SKIC8 SLBP SLC16A1 SLC16A3 SLC16A7 SLC19A1 SLC20A1 SLC20A2 SLC25A10 SLC25A11 SLC25A12 SLC25A15 SLC25A17 SLC25A19 SLC25A20 SLC25A24 SLC25A32 SLC25A37 SLC25A43 SLC25A44 SLC27A4 SLC29A1 SLC30A1 SLC35A2 SLC35B4 SLC35E1 SLC35G2 SLC36A1 SLC37A3 SLC38A12 SLC39A13 SLC39A6 SLC41A1 SLC44A2 SLC45A3 SLC46A1 SLC4A1AP SLC4A2 SLC4A3 SLC5A6 SLC68A1 SLC7A2 SLC7A6 SLC9A1 SLC9A2 SLC9A7 SLCO1B3 SLCO3A1 SLCO4A1 SMAD9 SMAGP SMAP2 SMARCA1 SMARCA4 SMARCD1 SMC6 SMCR8 SMG5 SMIM12 SMIM15 SMIM30 SMOC1 SMPD4 SMS SMTN SMURF2 SMYD5 SNAP47 SNAPC1 SNAPC3 SNAPC4 SNRK SNRNP35 SNRNP40 SNRNP70 SNRPA1 SNRPD1 SNU13 SNW1 SNX12 SNX14 SNX24 SNX29 SNX9 SOAT1 SOCS3 SOCS4 SOCS6 SON SORBS3 SORD SOWAHC SOX9 SPAG1 SPATA13 SPATA2 SPATA33 SPATS2 SPC24 SPDL1 SPECC1L SPG7 SPHK1 SPOUT1 SPRED1 SPRED2 SPRN SPRTN SPRY4 SPSB1 SPTB SQOR SRCAP SREK1 SREK1IP1 SRFBP1 SRGAP1 SRP54 SRPK1 SRPRA SRPX SRRM1 SRRT SRSF1 SRSF10 SRSF11 SRSF2 SRSF3 SRSF4 SRSF6 SRSF7 SRXN1 SS18L1 SSB SSBP4 SSH1 SSH2 ST14 ST3GAL1 ST3GAL6 ST6GALNAC6 STAM STAMBPL1 STARD13 STIP1 STK17A STK38L STK39 STK4 STK40 STOM STPG1 STRAP STRIP1 STRN4 STX1A STX2 STXBP6 STYK1 SUCLA2 SUGP2 SULF2 SUMO3 SUN1 SUPT16H SUPT6H SURF6 SUV39H1 SUV39H2 SVIP SYDE1 SYNCRIP SYTL3 SZRD1 TACC3 TAF13 TAF15 TAF1A TAF1C TAF3 TAF4 TAF5 TAF5L TAF6 TANGO6 TAOK2 TAP2 TARDBP TASOR2 TBC1D10B TBC1D12 TBC1D24 TBC1D30 TBC1D4 TBCCD1 TBL3 TC2N TCERG1 TCF19 TCF3 TCOF1 TCP1 TDP1 TEAD4 TECPR2 TEDC1 TEKTIP1 TELO2 TENM3 TENT4A TERF2 TERT TET3 TEX2 TEX30 TFB2M TFDP1 TFIP11 TGFA TGFB1 TGFB1I1 TGFB2 TGFBR1 TGFBR2 TGM2 TGOLN2 TGS1 THAP12 THAP4 THBS1 THEM4 THOC3 THOP1 THRAP3 THRB THSD1 THSD4 THUMPD1 TIAL1 TICRR TIGAR TIMCC TIMM21 TIMM22 TIMM23 TIMM8A TIMP2 TIPIN TJP1 TK2 TLCD3A TLE3 TLNRD1 TLR4 TM2D1 TM4SF1 TM9SF3 TMBIM1 TMC5 TMCC1 TMCC3 TMEM106C TMEM109 TMEM11 TMEM120B TMEM131L TMEM158 TMEM164 TMEM167A TMEM177 TMEM201 TMEM214 TMEM248 TMEM259 TMEM265 TMEM33 TMEM38B TMEM40 TMEM41A TMEM51 TMEM64 TMEM70 TMEM98 TMEM9B TMOD3 TMPRSS11E TMPRSS15 TMX1 TMX2 TNC TNFAIP1 TNFAIP3 TNFRSF10A TNFRSF10D TNFRSF11A TNFRSF12A TNFRSF1A TNFRSF21 TNFSF18 TNPO1 TNPO2 TNRC6A TNS4 TOE1 TOMM34 TOMM40 TOMM40L TOMM5 TOMM6 TONSL TOP1 TOP3A TOR1AIP1 TOR1AIP2 TOR3A TOR4A TPCN2 TPD52L2 TPM3 TPM4 TRABD2A TRAF1 TRAF2 TRAF3 TRAK2 TRAPPC1 TRAPPC10 TRAPPC12 TRAPPC14 TRAPPC9 TRDMT1 TRIB1 TRIM16 TRIM32 TRIM35 TRIM37 TRIM47 TRIM6-TRIM34 TRIM65 TRIO TRIP10 TRIP13 TRMT10C TRMT2A TRMT61A TRMU TRNP1 TRNT1 TRPC4AP TSC22D1 TSC22D2 TSLIG3A TSPAN14 TSPAN15 TSPAN4 TSPYL1 TSR1 TSR2 TTC13 TTC19 TTC4 TTL TTLL12 TTLL4 TTPAL TUBA1B TUBA1C TUBA4A TUBB TUBB2A TUBB4A TUBB4B TUBB6 TUBG1 TUBGCP4 TUBGCP5 TUT1 TVP23B TXLNG TXNIP TXNRD3 TYRO3 TYW3 U2AF2 U2SURP UAP1 UBA3 UBASH3B UBE2A UBE2C UBE2E3 UBE2G1 UBE2G2 UBE2L3 UBE2N UBE2O UBE2Q2 UBE2T UBE2V1 UBE2V2 UBE3A UBE3C UBFD1 UBL4A UBN1 UBQLN4 UBTF UCHL5 UCK2 UGGT2 UHRF1 UMPS UNC45A UNKL UPF1 UPF2 UQCC1 URB2 URGCP USB1 USP1 USP10 USP12 USP14 USP22 USP36 USP38 USP39 USP46 USP7 USPL1 UTP11 UTP14A UTP15 UTP18 UTP23 UTP3 UTP4 UTP6 VAC14 VANGL1 VARS1 VAV1 VCAN VCL VDAC1 VDAC3 VEPH1 VIM VKORC1 VKORC1L1 VMA12 VMA21 VOPP1 VPS25 VPS33A VPS37B VPS45 VPS4A VPS53 VPS54 VRK1 WAPL WBP11 WDFY1 WDR1 WDR12 WDR20 WDR26 WDR35 WDR36 WDR37 WDR4 WDR43 WDR44 WDR45B WDR46 WDR5 WDR62 WDR90 WNK4 WNT7A WNT7B WRAP53 WRNIP1 WWC1 WWC2 WWP1 WWP2 WWTR1 XDH XPO5 XPO6 XRCC3 YARS2 YOD1 YRDC YTHDF1 YTHDF2 YWHAE YWHAG YWHAH YWHAZ ZBED1 ZBED2 ZBED4 ZBTB24 ZBTB35 ZBTB38 ZBTB39 ZBTB6 ZBTB7A ZBTB9 ZC2HC1A ZC3H11A ZC3H13 ZC3H18 ZC3H3 ZC3H7B ZCCHC2 ZDHHC11 ZDHHC14 ZDHHC16 ZDHHC18 ZDHHC2 ZDHHC23 ZDHHC5 ZDHHC7 ZDHHC8 ZDHHC9 ZFHX3 ZFP36L1 ZFR ZFYVE27 ZG16B ZGPAT ZHX1 ZHX3 ZMAT3 ZMPSTE24 ZMYND19 ZMYND8 ZNF142 ZNF146 ZNF185 ZNF200 ZNF207 ZNF267 ZNF281 ZNF286A ZNF316 ZNF326 ZNF341 ZNF367 ZNF512B ZNF649 ZNF696 ZNF697 ZNF706 ZNF710 ZNF746 ZNF81 ZNFX1 ZNHIT6 ZNRF3 ZSWIM9 ZUP1 ZYX

Column: CAS-114-1541-s003.xlsx-Down-regulation-Gene_name
Caption: volcano plot shows 2521 upregulated and 1758 downregulated genes under LLA (Figure 5A; Table **S2**)  Table S2  Click here for additional data file
Genes (1627): AAK1 AASS ABCA1 ABCA10 ABCA12 ABCA5 ABHD14B ABHD16A ABHD3 ABHD4 ABI1 ABITRAM ABRAXAS1 ABTB1 ABTB2 ACAA1 ACACB ACAD10 ACAP2 ACAT2 ACBD7 ACCS ACKR3 ACO2 ACP3 ACP5 ACSS1 ACSS2 ACTG1 ACTL10 ACTMAP ACTR6 ACYP2 ADAD2 ADAMTS13 ADD3 ADGRA2 ADGRG1 ADHFE1 ADI1 ADIRF ADM ADPRHL1 ADPRM AFTPH AGAP2 AGBL5 AGGF1 AHCY AHR AIFM3 AIG1 AIP AK9 AKAP9 AKNA AKT1S1 ALCAM ALDH1L1 ALDH3A1 ALDH3B1 ALDH3B2 ALDH4A1 ALDH5A1 ALDH6A1 ALDH7A1 ALDOA ALDOC ALOX15 ALPK1 AMOTL2 AMZ2 ANGPT4 ANKMY1 ANKMY2 ANKRA2 ANKRD10 ANKRD12 ANKRD65 ANO3 ANXA4 ANXA9 AOPEP AP1S2 AP2M1 AP5Z1 APLP1 APOBEC3G APOL6 APP APPL2 AQP3 ARAP1 ARHGAP12 ARHGAP33 ARHGEF16 ARHGEF3 ARHGEF37 ARHGEF6 ARHGEF9 ARL8B ARRB2 ARSD ARVCF ASAH1 ASB3 ASB9 ASCC1 ATF2 ATF3 ATF6B ATF7IP2 ATG2A ATG4D ATOSA ATP1A3 ATP2A3 ATP5F1A ATP5F1B ATP5MF ATP5PF ATP6V0A1 ATP6V0E2 ATP6V1C2 ATP6V1F ATP6V1H ATRN ATXN1 ATXN3 ATXN7L3B AUH AZI2 B2M BAG1 BAIAP2 BAZ2B BBC3 BBIP1 BBS10 BBS12 BCAM BCAS4 BCDIN3D BCKDHA BCKDHB BCL2L11 BCL2L13 BCLAF3 BDH1 BEST1 BGN BIN1 BLCAP BLNK BLOC1S3 BLOC1S4 BMF BNIP3L BRK1 BSN BTBD2 BTG1 BTG2 BTN3A1 BTN3A2 BTN3A3 C11orf52 C14orf93 C16orf95 C1R C1orf210 C1orf226 C22orf39 C2orf15 C2orf68 C3orf18 C3orf62 C5 C5AR1 C5orf24 C6orf120 C6orf52 C9orf85 CA5B CABP4 CACFD1 CACNB1 CACUL1 CADPS2 CALCOCO1 CALCOCO2 CALML5 CAMK2B CAMK2D CAMK2G CAMLG CAMSAP3 CANX CAPN7 CAPS CARF CASD1 CASP4 CASP8 CASP9 CASTOR2 CASZ1 CAT CBFA2T2 CBLB CBR3 CBX4 CCDC174 CCDC28A CCDC71 CCDC80 CCN5 CCNB1IP1 CCNDBP1 CCNG2 CCNI CCNJL CD74 CD99L2 CDC42SE2 CDH18 CDH8 CDK13 CDK19 CDK5R2 CDKL2 CDKN1B CDKN2D CEBPA CEBPZOS CEL CELSR3 CEP131 CEP20 CEP57 CEP63 CEP70 CEP95 CERS4 CES2 CFAP36 CFAP410 CFAP68 CFB CFH CGGBP1 CHAC1 CHADL CHD2 CHMP1B CHMP3 CHMP4C CHP1 CIITA CIMIP2C CITED2 CKMT1B CLCA2 CLCN3 CLDN23 CLDN3 CLEC2B CLIC3 CLN3 CLU CMBL CMKLR2 CMTM6 CNGB1 CNGB3 CNKSR3 CNNM2 CNOT10 COBLL1 COG3 COG6 COL16A1 COPS7A COPZ2 COQ10A COQ5 COQ7 COQ8B CORO1A CORO2A CPEB3 CPPED1 CRAT CRBN CREB3L4 CREBL2 CREBRF CREG1 CRIP2 CROCC CRTAP CRTC1 CSF1 CSKMT CSNK2A2 CSRNP2 CTDSP1 CTDSP2 CTDSPL CTH CTSD CTSO CTSS CUL7 CUX1 CX3CL1 CXCL1 CXCL10 CXCL11 CXXC5 CYB561A3 CYB561D2 CYB5D2 CYBRD1 CYFIP2 CYP11A1 CYP1A1 CYP1B1 CYP26A1 CYP2U1 CYP4B1 CYP4F11 CYP4V2 CYP51A1 CYRIA CYTH2 DALRD3 DAPK2 DARS1 DAZAP2 DBI DBP DBT DCAF11 DCAKD DCTN4 DCXR DDB2 DDIT3 DDIT4 DDX53 DDX59 DDX60 DECR1 DEF6 DELE1 DENND1C DENND2D DGCR6 DGLUCY DHCR7 DHFR2 DHRS3 DHRS4 DHX40 DHX58 DIPK1B DISC1 DLG3 DLK2 DMAC1 DMPK DMTN DNAAF9 DNAJB5 DNAJC18 DNAJC22 DNAJC30 DNAL4 DOC2A DOK4 DOP1B DPF2 DPYD DPYSL2 DSG3 DTWD2 DTX4 DUOX1 DUOXA1 DUS4L DUSP28 DUSP9 DVL2 DYM DYNC2H1 DYNLT2B DYRK4 DZIP3 EAPP EBAG9 ECM2 EDA2R EEF2 EEIG1 EFNA1 EGR1 EHF EHHADH EIF2D EIF3A EIF3CL EIF3F EIF3H EIF4A2 EIF4B ELF3 ELMOD2 ELP4 ENDOV ENO2 ENTPD8 EPC1 EPC2 EPHA10 EPHB2 EPHB3 EPHB4 EPHX1 EPHX2 EPM2A EPOR EPS8 ERAP2 ERBB2 ERBB3 ERCC5 ERG28 ERMAP ERMARD ESPN ESRP1 ESYT3 ETFRF1 ETHE1 ETS2 EVI2B EXOC3L4 EYA2 FA2H FAAH FADS1 FADS2 FAM110C FAM117A FAM120AOS FAM13B FAM161B FAM221A FAM228B FANCE FANCF FBLN1 FBXL12 FBXL16 FBXL17 FBXL20 FBXO16 FBXO25 FBXO32 FBXO46 FBXO7 FBXO8 FBXW4 FDFT1 FGD3 FGFR2 FGFR3 FGGY FHIT FIBIN FICD FIZ1 FLCN FLOT1 FLVCR2 FNBP1L FNIP1 FNTA FOLR1 FOXN1 FOXO4 FOXO6 FRAT1 FRMD3 FRMPD2 FUZ FXR1 FXYD3 FYB1 FYRD1 FZD2 FZD5 GAA GADD45G GAGE2B GALM GAPDH GAREM1 GARIN5A GAS2L2 GATAD1 GATM GBA1 GCC1 GCH1 GGPS1 GGT6 GHDC GJD3 GKAP1 GLB1 GLI4 GLS2 GLTP GNAI2 GNAO1 GNS GOLGA4 GOLGA5 GOLGB1 GOLM2 GOLPH3L GPD1L GPNMB GPR173 GPRC5C GRAMD1A GRAMD1C GRAMD2A GRAMD2B GRAMD4 GRB7 GREB1 GRIPAP1 GRN GRPEL2 GSPT2 GSR GSTK1 GSTP1 GSTZ1 GTF2H1 GTF2IRD1 GTF2IRD2B GTF3A GTSF1 GULP1 GZF1 H1-0 H1-10 H1-2 H2AC18 H2AC19 H2AC25 H2AC6 H2AZ2 H2BC12 H2BC15 H2BC21 H2BC5 H3C10 H3C4 H4C12 H4C14 H4C15 HACL1 HADHA HAP1 HBP1 HCAR2 HCAR3 HCN2 HDAC1 HDAC11 HDAC5 HDAC6 HDAC9 HDHD2 HECA HELZ2 HERC5 HERPUD1 HERPUD2 HES1 HES6 HEXA HEXD HEXIM1 HEXIM2 HEY1 HFE HIGD2A HILPDA HINFP HINT3 HLA-B HLA-DMA HLA-DRA HLA-E HLA-F HLA-G HMGB2 HMGCL HMGCR HMGN1 HMGN2 HNRNPA1 HNRNPLL HOGA1 HOMEZ HOOK2 HPGD HPS1 HRG HRK HS1BP3 HSD17B12 HSD17B7 HSPB1 HYAL3 ICOSLG ID1 IDH2 IDH3B IDI1 IER5L IFI30 IFIH1 IFIT2 IFIT3 IFITM2 IFITM3 IFNGR1 IFT140 IFT22 IFT27 IFT38 IFT74 IGFBP4 IKBKB IKZF2 IL10RB IL17RE IL1RN ILDR1 IMPDH2 INAVA ING3 ING4 INHBE INKA1 INKA2 INPP5D INPP5K INPPL1 INSIG1 INSR INTS3 INVS IP6K2 IP6K3 IRAG2 IRAK4 IRF1 IRF2 IRF2BPL IRF5 IRF9 IRS2 ITIH4 ITM2B JDP2 JMY JUNB JUP KANSL3 KAT6B KATNA1 KCTD11 KCTD18 KCTD7 KDELR3 KDM4A KDM4B KDM4C KHNYN KIAA1143 KIF13B KIF26A KIF3B KIZ KLC4 KLF15 KLF3 KLF4 KLF9 KLHDC2 KLHDC7A KLHL2 KLHL24 KLHL30 KLHL35 KLHL9 KLK9 KLLN KNDC1 KPTN KRABD4 KRCC1 KRT19 KRT222 KRT5 KYAT3 KYNU LACTB2 LANCL2 LARP7 LBHD1 LDLRAD1 LETMD1 LGALS3BP LIAS LIMCH1 LIPA LIPE LIPG LITAF LMAN1 LMBR1L LMBRD1 LMO2 LMO4 LMTK3 LMX1B LNX1 LOC728743 LPIN1 LRCH4 LRFN3 LRIF1 LRIG1 LRIG2 LRP1 LRPPRC LRRC23 LRRC26 LRRC27 LRRC37A3 LRRC37B LRRC45 LRRC8D LRTOMT LSM3 LSP1 LSS LTA4H LURAP1L LXN LY6D LY6E LYNX1 LYPD3 LYPD5 LYRM2 LYSMD3 LYST LZTFL1 LZTS2 MAB21L4 MAF MAGEA11 MAGEB2 MAGEF1 MAN2B2 MANBA MAP2K5 MAP2K6 MAP3K12 MAP7D2 MAP9 MAPK8IP1 MARCKS MARF1 MARK4 MAT2B MAU2 MAVS MB MBD6 MBNL2 MBTD1 MCC MCCC1 MCOLN3 MCTP2 MDGA1 MDK MDM2 MEF2D MEGF6 MEIS1 MEIS3 MERTK METRNL METTL18 MEX3C MFF MFSD11 MGST2 MIA3 MICALL2 MIER3 MIMS2 MINDY1 MKNK2 MKRN1 MKRN2OS MLH1 MLLT3 MLPH MMAB MME MMP1 MMP13 MMP15 MMP28 MNT MOAP1 MORN4 MOSPD2 MPC1 MPI MPP2 MPZL2 MRPL10 MRPL45 MRPS33 MSMO1 MSRB1 MTFR1L MTHFR MTIF2 MTIF3 MTMR14 MTMR4 MUC1 MUC20 MVB12B MVK MX1 MXD3 MXD4 MXI1 MYCL MYEF2 MYL5 MYSM1 N4BP2 NADSYN1 NAIF1 NARF NATD1 NBAS NBPF1 NBPF11 NBR1 NCKAP5L NCOA3 NCOA7 NDUFA10 NEBL NECAB3 NECTIN4 NEK8 NEU1 NEURL1B NFAM1 NFATC4 NFE2L2 NFIL3 NFKBIL1 NFKBIZ NFYC NGLY1 NHERF1 NHSL3 NINJ1 NIPAL2 NISCH NKAPD1 NKIRAS2 NLRC5 NMI NMNAT3 NMRK1 NMU NOA1 NOL4L NONO NOTCH3 NPB NPC1 NPC2 NPEPL1 NPIPA1 NPRL2 NR1D2 NR1H3 NR3C2 NRIP1 NSDHL NUB1 NUDT12 NUDT16L1 NUDT18 NUDT4 NUPR1 NUTM2B NWD1 OAF OASL OBSCN OBSL1 OCIAD1 OLR1 OMA1 OOEP OR2A4 ORAI3 ORC4 OSBPL7 OSER1 OSGIN2 OSTF1 OTUD1 OVGP1 OXA1L OXNAD1 P2RX4 P2RX6 P2RY6 P4HTM PABIR1 PABPC1 PABPC3 PABPC4 PADI2 PAGE5 PAIP2B PAN2 PAPLN PARD6B PARP10 PARP11 PARP16 PARP3 PARVA PATZ1 PAX6 PBX1 PBXIP1 PCBP2 PCCB PCDH10 PCED1A PCIF1 PCLAF PCLO PCM1 PCMTD1 PCMTD2 PCSK9 PCYT1B PCYT2 PDCD4 PDE4D PDE5A PDIK1L PDK2 PDP1 PEBP1 PEG10 PELI1 PELI2 PEPD PEX1 PEX11G PEX13 PGAP3 PGD PGPEP1 PHF2 PHF20 PHF21A PHF7 PHLDB3 PHYHIP PI4K2A PIGO PIGV PIK3C2G PIK3IP1 PIK3R3 PIP5KL1 PITPNM3 PJA2 PLA2G6 PLCB1 PLCD1 PLD1 PLEKHB1 PLEKHF2 PLEKHG1 PLEKHH3 PLEKHO2 PLPP3 PLSCR1 PLTP PLXNB3 PMPCB PNPLA4 PNRC1 PNRC2 PODXL POLI POLL POLR1D POLR2M PPARA PPARGC1A PPCS PPFIBP2 PPIAL4G PPIL3 PPM1H PPP1CB PPP1CC PPP1R13B PPP1R3D PPP1R7 PPP2R5A PPP4R4 PRDX2 PRICKLE1 PRIMPOL PRKAB1 PRKCD PROS1 PRPH PRR15 PRR15L PRX PSD PSPH PSTK PTCH1 PTEN PTER PTGES PTPN2 PTPN6 PTPRA PUS10 PYCARD PYM1 R3HDM2 RAB11FIP4 RAB17 RAB26 RAB2B RAB3D RAB3IP RAB40B RAB40C RAB5A RAB5B RABGGTA RABL3 RAD50 RALGAPA2 RALGPS1 RAP1GAP RAPGEFL1 RARB RARG RASA3 RASSF5 RASSF6 RB1CC1 RBBP8NL RBM15B RBM38 RBM43 RBM47 RBM5 RBM7 RCBTB1 RCBTB2 RCOR2 RCSD1 RDH12 RDH14 REEP6 REPIN1 REPS1 REPS2 RETREG1 RETREG2 RETREG3 RETSAT RFX5 RFXAP RGL2 RGS12 RGS3 RHBDD1 RHOA RILP RILPL2 RIMKLA RIMOC1 RIN1 RINL RIOK3 RIPK2 RIPK4 RIPOR3 RMDN1 RMND1 RMP64 RNASE4 RNASET2 RND1 RND3 RNF113A RNF123 RNF13 RNF130 RNF144B RNF146 RNF170 RNF19A RNF19B RNF20 RNF214 RNF6 RNFT1 RNPC3 RORA RPL29 RPN2 RPP25L RPRD1A RPS27L RPS4X RPS6KA2 RPSA2 RRM2B RSF1 RSPH3 RTN4R RTN4RL1 RTN4RL2 RUNDC3A RWDD2A RWDD2B RWDD3 RXRA RYBP S100A8 S100A9 SAA2 SAMD11 SAMD9 SAP30 SAP30L SAPCD2 SARM1 SAYSD1 SC5D SCAMP5 SCARF1 SCD SCN4B SCN8A SCNN1G SDHAF4 SDSL SEC16B SEMA3D SEMA3F SEMA4A SEMA4D SEMA5B SENP7 SEPSECS SERINC3 SERINC5 SERPINB13 SERPINF1 SERPINF2 SERTAD3 SESN2 SETD4 SETDB1 SETDB2 SEZ6L2 SFT2D3 SGPL1 SH2D3C SH3BGR SH3BGRL SH3BP2 SH3BP5 SH3GLB1 SH3RF2 SHISA5 SIAE SIAH1 SIM2 SIPA1L2 SIRPA SIRT2 SIRT5 SIX5 SKAP2 SLAMF7 SLC11A1 SLC11A2 SLC1A4 SLC22A15 SLC24A1 SLC25A1 SLC25A29 SLC25A42 SLC26A6 SLC27A1 SLC27A2 SLC27A3 SLC29A2 SLC29A3 SLC2A1 SLC2A11 SLC2A4 SLC2A6 SLC35A3 SLC35A5 SLC35B3 SLC35E2B SLC35E3 SLC37A1 SLC37A2 SLC39A11 SLC41A3 SLC43A1 SLC43A2 SLC45A4 SLC47A2 SLC49A4 SLC4A8 SLC66A3 SLC67A1 SLFN5 SLITRK6 SLU7 SMAD2 SMARCE1 SMIM10L1 SMIM10L2B SMIM14 SMIM19 SMIM26 SMPD1 SNAI3 SNAPC2 SNN SNPH SNTA1 SNX2 SNX21 SNX5 SOHLH2 SOWAHB SOX6 SPAG4 SPAST SPATA20 SPATA31H1 SPECC1 SPINK5 SPMIP4 SPP1 SPPL3 SPTLC1 SPTLC3 SREBF2 SRGAP3 SRSF8 SSBP2 SSBP3 SSH3 ST6GALNAC2 STARD4 STAT2 STEAP3 STING1 STK24 STK32A STOX2 STRA6 STT3B STX19 STX3 STXBP1 STXBP3 SUCLG2 SULT1A3 SULT1A4 SUMF1 SUN2 SUPT3H SUSD2 SYDE2 SYNPO SYT7 SYT8 SYTL5 TACSTD2 TADA3 TAF7 TAP1 TAPBP TAPBPL TAX1BP1 TBC1D15 TBC1D16 TBC1D17 TBC1D9 TBCE TBKBP1 TCAIM TCEAL8 TCF7 TCP11L2 TCTA TCTN1 TDRKH TECR TEF TESK1 TESK2 TEX264 TFDP2 TFEB TG TGFBI TGIF1 THAP5 THAP6 THAP8 THAP9 THEMIS2 THG1L THNSL2 THUMPD3 TIGD6 TINCR TINF2 TJP3 TKT TLCD5 TLK2 TLL2 TLN2 TLR3 TM4SF19 TM7SF2 TMBIM6 TMC6 TMC7 TMCO4 TMEM106B TMEM116 TMEM135 TMEM143 TMEM144 TMEM167B TMEM184A TMEM187 TMEM191B TMEM191C TMEM192 TMEM260 TMEM268 TMEM45A TMEM53 TMEM60 TMEM63B TMEM63C TMEM80 TMEM86A TMEM87B TMEM94 TMLHE TMOD2 TMPRSS13 TMPRSS4 TMSB4X TMT1A TMT1B TNFRSF14 TNFSF10 TNFSF12 TNFSF13 TNFSF15 TNNI2 TNNT3 TNRC6C TNS1 TOMM20 TOP1MT TP53 TP53I11 TP53I3 TP53INP1 TP53INP2 TPM1 TPP1 TPST2 TRAFD1 TRANK1 TRAPPC2 TRAPPC6A TRAPPC6B TRIM2 TRIM21 TRIM31 TRIM4 TRIM5 TRIM66 TRIM8 TRIQK TRMT10B TRMT9B TRPT1 TRPV6 TSC22D3 TSC22D4 TSEN34 TSG101 TSLIG3C TSNARE1 TSPAN33 TSSK6 TTC17 TTC39C TTC9C TTLL1 TUBB3 TUFT1 TXNL1 TXNL4B TYSND1 UAP1L1 UBA7 UBAC1 UBALD2 UBE2H UBE2I UBE2L6 UBOX5 UBXN2B UBXN8 UFC1 UFL1 UFSP2 ULBP1 ULK1 UNC13A UNC5B USF2 USO1 USP19 USP40 USP8 UTP14C VAMP5 VASH1 VAV3 VGLL1 VGLL4 VIP VIPR1 VMAC VPS11 VPS16 VPS37C VPS37D VPS39 VPS50 VSIR VWA5A WARS2 WASF1 WASHC2C WASHC3 WASL WBP2 WDR19 WDR54 WDR5B WDR91 WDSUB1 WNT10A XAF1 XAGE2 XPC XRRA1 YPEL2 YPEL3 ZBTB10 ZBTB22 ZBTB26 ZBTB42 ZBTB47 ZBTB5 ZC3H12A ZC3H8 ZCCHC7 ZCWPW1 ZDHHC13 ZER1 ZFP14 ZFP62 ZFP64 ZFP90 ZFTRAF1 ZFYVE1 ZMIZ2 ZMYM5 ZNF12 ZNF165 ZNF181 ZNF189 ZNF19 ZNF195 ZNF197 ZNF20 ZNF205 ZNF219 ZNF223 ZNF264 ZNF268 ZNF276 ZNF277 ZNF280D ZNF292 ZNF3 ZNF302 ZNF319 ZNF322 ZNF33A ZNF33B ZNF347 ZNF362 ZNF383 ZNF385A ZNF397 ZNF414 ZNF436 ZNF441 ZNF446 ZNF490 ZNF502 ZNF524 ZNF527 ZNF529 ZNF554 ZNF555 ZNF557 ZNF558 ZNF561 ZNF572 ZNF579 ZNF580 ZNF581 ZNF594 ZNF596 ZNF606 ZNF627 ZNF641 ZNF655 ZNF658 ZNF671 ZNF701 ZNF709 ZNF747 ZNF75A ZNF75D ZNF76 ZNF771 ZNF780B ZNF784 ZNF792 ZNF821 ZNF85 ZNF862 ZNF93 ZNRF2 ZP3 ZRANB1 ZRANB3 ZSCAN16 ZSCAN29 ZSCAN31 ZSWIM5
